Source: Rummagene, which extracts columns of genes from supplementary tables. Genes are given as human symbols even where the study used another organism, and not in the table's order.

Genes (27): ACTA1 ACTN2 ACVR1 ADCY6 ADD3 ANKRD11 ANKRD2 ARHGAP32 ARMCX4 ASB7 ATIC ATMIN ATP13A3 ATP5MF-PTCD1 BBIP1 BMPR1A C1orf116 C3orf52 CAMSAP2 CAPRIN2 CCNDBP1 CD300C CD53 CERCAM CGN CHPF2 RTL10
Column: v1.xml-Table_2-ABCC8

Genes (26): CSNK1E CUTA DACT1 DDX55 DGKH DHRS7B DNAJB4 DNAJC19 EFNA4 ELAC1 EPB41L5 EPHB3 FAM3C FBXW9 FHL2 FITM1 FRAS1 GABARAPL1 GALT GCLM GFM1 GID8 GSK3A GSTZ1 GUF1 MINDY4
Column: v1.xml-Table_2-CMTR1

Genes (28): HCN3 HIGD2A HSPB6 HTR2B IFNAR1 IRAK4 IRF1 ITFG1 KATNB1 KHDRBS3 LETM1 MASTL MID1 MPHOSPH6 MYL3 MYL4 MYL6 MYOM1 NBR1 NCAM1 NEBL NEU3 NFE2 OBSCN ODC1 OSBPL9 PAM PCDHB5
Column: v1.xml-Table_2-GZF1

Genes (26): PDLIM5 PFKM PKP1 PLBD1 PLCG2 PPM1F PRKG2 PRPF19 PTPRA PTPRE RBM25 SCAF4 SERTAD2 SLC16A10 SNAP91 SRGAP2 STING1 TAGAP TANC2 TCP1 TFB2M TNFSF13 TPK1 TPM1 TRAF2 TRAK2
Column: v1.xml-Table_2-PDILT

Genes (26): RTL3 TCEAL9 TRAPPC4 TRAPPC6B TRIM14 TRMT2B TRMU TTN TXLNB TXNL1 UBAP2 UBOX5 UCHL3 UFSP1 UIMC1 UNK USP4 WDR27 ZCCHC10 ZDHHC9 ZKSCAN8 ZNF235 ZNF408 ZNF428 ZNF81 ZSCAN31
Column: v1.xml-Table_2-TRAM2

Paper: PMC5940500
